Paper: PMC3014979
Source: Rummagene, which extracts columns of genes from supplementary tables. Genes are given as human symbols even where the study used another organism, and not in the table's order.

Column: 1471-2164-11-654-S1.XLS-Poly-Q_genes-hsap_gene
Caption: five or more glutamines (poly-Q tracts) were initially identified using the NCBI RefSeq collection [**1**]  Additional file 1Bovine poly-Q encoding genes. This file contains details of the bovine poly-Q encoding genes including gene symbols, gene and protein accessions, GLEAN5 accessions [19], the number, sizes and purities of poly-Q tracts encoded in each gene and corresponding annotation information for human orthologs. The reciprocal mapping highlighted human orthologs that map to more than one GLEAN5 model which may represent local assembly issues in the bovine genome assembly, incomplete gene models or inability to discriminate between paralogs. Also included are multiple accessions for some bovine genes which are used to discriminate between splice variants. Bovine genes containing poly-Q tracts that were not present in their human or murine orthologs are bolded. The purity of each tract was defined by a combination of G (for CAG) or A (for CAA) symbols followed by numbers. Genes that were assessed for polymorphic variation in the large cattle diversity panel are also listed with the number of identified alleles  Click here for file
Genes (172): AAK1 ABCF1 AMD1 AMOT AMOTL2 ANKRD17 APBA1 AR ARID1A ARID2 ARNT ASXL3 ATG9B ATN1 ATRX ATXN2 ATXN3 BAHCC1 BARHL2 BHLHA15 C8orf34 C9orf43 CACNA1A CCDC18 CCDC89 CDK19 CDX1 CDX2 CELF3 CHD1 CHERP CHTOP CPEB3 CREBBP CXXC1 DHX29 DSE EAF2 EP300 EP400 EXD2 FAM171B FBXO11 FOXA2 FOXJ2 FOXP1 FOXP2 FRMPD3 GIGYF1 GIGYF2 GLS GRIPAP1 HDAC9 HNRNPD HNRNPDL HTT IER5L ING2 INTS7 IQGAP3 IRF2BPL JMJD1C JUN KCNN3 KMT2C LIMD1 LIN7A LMX1A LRCH3 LRCH4 LRRC4 MAML2 MAML3 MED12 MED12L MED15 MED29 MED9 MEF2A MEGF9 MGA MIDEAS MINK1 MLLT10 MN1 MRTFA MSL1 NALF1 NCOA3 NCOA6 NCOR1 NFAT5 NFYA NKX2-1 NKX2-3 NONO NR1H2 NR2F1 NR2F2 NR4A3 NR5A2 NSUN2 NUFIP2 NUMBL NUP54 ODAM OR1F1 OTX2 PALM2AKAP2 PASD1 PATL2 PCNT PHC1 PHC3 PHLDA1 PPP1R14C PPP1R18 PRELID1 PROX1 PRRC2A PRRC2C PUM2 PURA QRICH1 RAB35 RABEP2 RAI1 RBM33 RSPO1 RUNX2 SCAF4 SF1 SF3A1 SFPQ SIK3 SLC39A13 SLFNL1 SOWAHB SOX6 SP1 ST6GALNAC5 STXBP5 SUPT20H SUSD4 TBP TCF20 TFCP2 TFEB THAP11 TIMM10B TMCC1 TMCC2 TNRC6A TNRC6B TNS1 TOB1 TOLLIP TOX3 TP63 TP73 TTK VEZF1 WBP1L WWTR1 XPO4 ZFHX3 ZFHX4 ZFP36L2 ZFR ZGRF1 ZMYND8 ZNF853

Column: 1471-2164-11-654.nxml--Gene_Symbol
Caption: A larger cattle diversity panel consisting of **1**  Polymorphic variation in bovine poly-Q genesABCF1C10ORF26CACNA1A6CREBBPEXDL2FAM155AFAM48AFXC1HTT6LRCH4MED126MED15MEF2AMLL3NCOR1RUNX2ST6GALNAC5TBP6THAP11AR3,6NFYA3ODAM3
Genes (14): ABCF1 CREBBP EXD2 KMT2C LRCH4 MED15 MEF2A NALF1 NCOR1 RUNX2 ST6GALNAC5 SUPT20H THAP11 TIMM10B

Column: 1471-2164-11-654-S6.DOC-0-Gene_Symbol1_poly_Q_region
Caption: all analysed. Primers were designed from bovine genome sequence information (Btau4.0; [19] (Additional file **6**)  Additional file 6Primer sequences used for genotyping  Click here for file
Genes (26): ABCF1 ATN1 ATXN2 ATXN3 CACNA1A CD82 CREBBP EXD2 FOXP2 GLG1 HTT LRCH4 MAML2 MEF2A NALF1 NCOR1 NSUN2 NUFIP2 ODAM PHC1 RUNX2 SLFNL1 SUPT20H TBP TIMM10B WBP1L
